Paper: PMC8247008
Source: Rummagene, which extracts columns of genes from supplementary tables. Genes are given as human symbols even where the study used another organism, and not in the table's order.

Column: AOGS-100-1106-s001.docx-2-Gene
Caption: that support the findings of this study are available in the Supporting information (Tables **S1‐S5**)  Supplementary Material  Click here for additional data file
Genes (46): DYNC2H1 SOS1 EVC CYP21A2 FRAS1 SMARCB1 CRPPA DCX COL2A1 CEP290 BBS2 CC2D2A ANKS6 MASP1 CHD7 CREBBP FGFR2 CEP164 UNC13D MANBA DDX11 SKIC2 MYH3 CDKN1C KMT2D MID1 ECEL1 PTEN FGFR3 SETD5 FLNA HNF1B RAF1 COL1A1 SOX2 PIK3CA PTPN11 ARID1A HSPG2 ZEB2 DHCR7 COG5 CFTR NOTCH1 DOCK6 B3GALT6

Column: AOGS-100-1106-s001.docx-3-Gene
Caption: that support the findings of this study are available in the Supporting information (Tables **S1‐S5**)  Supplementary Material  Click here for additional data file
Genes (48): COL11A1 FRAS1 PTEN CREBBP CEP290 DDX11 CEP164 SMARCB1 CRPPA ARID1A DYNC2H1 HNF1B EVC ZEB2 UNC13D FLNA DCX MANBA CDKN1C RAF1 SOX2 FGFR2 MYH3 NOTCH1 HSPG2 FGFR3 SOS1 SETD5 DHCR7 COL2A1 CC2D2A DOCK6 ANKS6 COG5 ECEL1 CHD7 PTPN11 CYP21A2 B3GALT6 SKIC2 CFTR BBS2 P3H1 MID1 COL1A1 MASP1 KMT2D PIK3CA
